Paper: PMC11286699
Source: Rummagene, which extracts columns of genes from supplementary tables. Genes are given as human symbols even where the study used another organism, and not in the table's order.

Column: 10565_2024_Article_9907.nxml-Table_1-Target
Genes (15): BIRC5, CDC7, CDK2, COQ8A, GSDME, KL, LUC7L2, MADD, MCOLN1, NNT, PLK1, SHCBP1, SPP1, STAT3, USP48
